Source: Rummagene, which extracts columns of genes from supplementary tables. Genes are given as human symbols even where the study used another organism, and not in the table's order.

Genes (8): GAPDH, PRMT5, CD24, CD274, HDAC8, CD44, CD47, MMP2
Column: v1.xml-1-Target_gene_name

Paper: PMC13520475
